Paper: PMC10957849
Source: Rummagene, which extracts columns of genes from supplementary tables. Genes are given as human symbols even where the study used another organism, and not in the table's order.

Column: 12672_2024_Article_894.nxml-Table_1-Genes
Genes (11): MET, BAP1, TERT, EGFR, CDKN2B, CDKN2A, SETD2, TP53, PTEN, VHL, EZH2

Column: 12672_2024_Article_894.nxml-Table_2-Gene
Genes (36): PIK3CB, IL7R, MYC, ATRX, NOTCH3, MSH3, FOXP1, PARP1, CRLF2, FCGR2A, NRG1, PBRM1, BRCA2, PTCH1, POLD1, VHL, IRS2, CYSLTR2, TP53, ETV1, MSH5, TET2, PRKAR1A, CASP8, GSTP1, JARID2, ATXN7, ERCC2, SERPINB3, HLA-C, AR, KMT2A, RAD23B, FLT4, ATM, WWTR1
